Paper: PMC6348223
Gene lists read by software from the paper's tables and supplementary files (Rummagene). Names were converted to human gene symbols, whatever the organism studied; row order is not kept.

Column: IJPA-13-577.nxml--Genotype
Caption: brief, previously published sequences of different E. granulosus isolates were used as reference sequences (**Table 1**)  Accession number and geographical locations of Echinococcus cox1 sequences used in the present phylogenetic analysisG1G2G3G4G5G6G7G8G10Taenia saginata
Genes (6): PRB3 CLIC1 MSH5 C6orf47 BAG6 GPANK1
